Paper: PMC10765757 (part 2 of 4)
Gene lists read by software from the paper's tables and supplementary files (Rummagene). Names were converted to human gene symbols, whatever the organism studied; row order is not kept.

Column: 12974_2023_3002_MOESM8_ESM.xlsx-DE_uniqueToKidney_kidney_blood-gene_name
Genes (1072): TRIM34, PARP1, LAMB2, TRIB2, RUNX1, ZBTB47, PPRC1, UAP1, TEF, DUSP22, JAM3, DPH5, WTIP, ARHGAP27, WDR90, RPN1, ARRDC4, SEPTIN11, CDC14A, ZFP36L1, DDX24, CHI3L2, METTL3, ANGPTL4, SEC63, CCT2, XBP1, STX6, ID3, OSBPL5, SESN1, EPN2, STK40, SFT2D1, SLC1A4, PXDN, B3GNT9, ARHGAP24, DBNDD2, AHCYL2, IRF7, DPP3, ZNF527, IFI30, ASB13, ENPP3, ZNF395, BCL2L14, HS3ST3B1, MRPS33, BCL6, E2F3, RDX, LRP10, FYB1, SARNP, GBGT1, CHTOP, EPB41L5, TFE3, CCDC32, ACTA2, PIK3CA, LIMK2, IRF2BPL, RIMOC1, GADD45A, FPGT, PITPNM2, ELOVL5, PTGS2, EMG1, MAPK1IP1L, RAB27A, PPP1R13L, PTH1R, TMEM219, KCMF1, PLXNB2, KDM5C, MACF1, SHB, LRRFIP2, SRSF1, GINM1, PACC1, SEPSECS, RIPK1, C1orf198, MGAT4A, TLR3, CDH1, SMURF1, SLC3A1, VEZF1, SMAP2, IER5L, SCAMP5, ABCA9, HNRNPU, RRBP1, SOCS3, PIK3C2B, CDC42EP4, ERAP1, UBR4, NOD2, GDPD5, RNF144A, MKLN1, MBD2, CD9, SENP1, P2RY8, FICD, GPNMB, LUZP1, ABHD2, KLHL5, RIPK3, HM13, LDB1, HK2, IL6ST, MTAP, B4GALT5, PGM2, CNN2, RAP2B, ARVCF, MAP3K14, HERPUD1, EBI3, TTC17, SLC48A1, ARHGAP10, ANKRD39, RNFT2, CDC16, POLR3D, KCTD3, POLR3H, PPP2R5B, SPTLC2, TNFSF12, VKORC1L1, DDHD1, RGS18, RPP25L, CBFB, DDA1, ZNF462, PDIA3, YPEL2, CSGALNACT1, TNFRSF21, SDHAF1, PTP4A3, MRTO4, ZNF526, JAK2, IL1R1, SECISBP2, LZTS3, SSR3, BEND5, CPEB2, DLL1, CALM1, PDIA6, ARPC1B, UQCC3, SH2B3, SRM, SLC17A8, TNFAIP1, LYAR, PPP1R9B, TRIM62, MEX3C, ABHD15, CAPZA1, RNF24, FLVCR2, LBH, EPDR1, B4GAT1, S100A12, FRMD6, ATP13A3, ZNF598, KPNA4, RAPGEF3, NHERF4, JAML, PSMA1, SOX13, CDCP1, STK3, SMPDL3B, GLA, C1R, IL27RA, MVD, NIM1K, KIDINS220, PTGIR, SAMD4A, FAABTP, RCAN1, ETV3, GPR39, MTNAP1, RPS6KA2, ATXN2L, NEK7, HSD17B7, MAP3K13, RFC5, CAVIN3, DNAJB11, NOLC1, KIAA1217, PAICS, PWWP2B, SPRING1, H1-0, PYCR3, CCDC9, SPSB3, ANAPC10, TOPORS, CDC23, SLC5A6, RNF122, HDAC4, AMBRA1, SELP, PLGRKT, CRTC2, DAPP1, MIDEAS, MYLIP, MAP2K1, RBM4, SERP1, MAPKAPK2, BCL10, MLKL, SLC1A2, TTC31, PTBP1, RNF187, C3, NFIL3, CSRP1, HJURP, DDX23, DYNC2I2, GLRX, CBX8, RHBDF2, CCNB1IP1, MSRB1, CANT1, PCF11, PPAT, DEDD2, DNAJA2, GFI1B, ETV6, TMEM107, MTF1, WDR54, PLOD1, ANKRD22, SLC25A34, TNFSF13B, TRIB1, EGLN1, SLC39A1, PRKAR1A, GCH1, VMA22, RRAGD, SEMA4D, NIPAL1, SVIL, PFDN2, SLC20A1, VPS29, ZFYVE27, SEMA7A, HLA-DOB, STEAP4, GCLC, HSPA12B, CHI3L1, DENND2D, ING2, GSK3B, TSPAN6, ENPP4, RANGRF, ENC1, PGRMC1, DNAJB5, ITPRIP, FNBP4, ADGRG1, NETO2, UPF3A, SNX9, SHLD1, DST, SHC1, AMMECR1, DACT1, IFNAR2, CSF3, SOX4, ACSS1, NDRG3, ARID5A, IPO8, ACVR1, CHST14, GTF2H4, CRELD2, ELP2, PARM1, DNAJB9, OXSM, SP1, BMP1, ENG, SKP2, GTF2B, IFNGR2, S100A8, NSMCE2, SNN, CRY1, HAO2, SIRAL1, SF1, ACKR3, ALDH2, RNF19B, LGALS8, STK35, PLA1A, STX3, CAVIN2, CCNF, RALA, PRNP, MCRIP2, BATF2, EIF4EBP3, CTRL, GTPBP4, ARHGDIB, BRIX1, TNFSF9, XKR8, RGL2, VSIG4, ZMYM6, SERPINF2, CEP68, SLC4A7, TAF8, DNMT1, SEC61A1, ANKZF1, EXOC8, BRPF3, CNDP2, TRAM1, MXD1, PTPN12, PISD, TMEM33, IL27, B4GALT1, ZNF394, NPM1, TEC, MGST1, HTATIP2, RMC1, RB1CC1, IL4R, KLF6, POLR3E, ZFP36, BMP2K, ZSWIM4, RETREG1, SERPINB9, ZNF786, CXXC1, TIPARP, GATAD2A, OAF, SNX12, DRAM1, NGLY1, SEC23B, TSPYL4, ZFP36L2, PLCXD2, MAST4, PNKD, LDLR, WRAP73, YARS1, POLA2, TMEM204, EGLN3, ATP1A1, TAS1R3, SCAF4, XPO6, ABHD8, TXNL1, PIP4P1, NOCT, TRNT1, SQSTM1, DLG5, RAB30, PTPN2, RIOX1, CCDC51, ZNF217, MGAT3, PJA1, PRRG4, SH3KBP1, ARRDC2, TIE1, EXOC3L2, EXT1, IL10RB, MANF, PREB, TRIM32, HNRNPK, RANBP2, ZNF546, NDUFA6, TOX4, EDEM1, FABP5, KDM3A, ALCAM, P2RX7, ST6GALNAC2, IRF8, UNC93B1, POC5, IPO7, PLIN3, ACO1, SALL2, ZNRF1, NOXRED1, RAF1, TRIM13, NFKBID, MBNL2, PLPP1, NCKAP1L, CCDC107, IFIT2, PHACTR2, GNL2, SRP54, TTC5, RGS9BP, CASP6, KBTBD2, ETNK1, MAPT, HNF4A, SPINDOC, MBNL1, HNRNPH1, RNF2, PPOX, TRAF3IP2, ADGRE5, DNAJC1, CHSY1, RORC, PSMB4, ZMIZ1, TRAF6, PDE2A, ADAM9, MID1IP1, CH25H, HES1, PHC2, PIK3AP1, SPATS2, ST7, CAVIN1, PI4K2B, MBLAC1, KLF15, APIP, HMGA1, ATF6, BDH1, EMILIN2, GSKIP, UBE2Z, HSD17B11, ISG20L2, LRCH1, GPR108, DACT3, DDAH2, MRPL27, WAC, TMEM150A, ARHGEF2, SBDS, NOTCH1, ALDH1B1, IFT54, STX11, GLYCTK, C1RL, THAP2, RUFY3, PLIN2, SNRPD1, CLIP3, DNLZ, DUSP1, DNAH17, EIF4A2, BTG2, TARBP1, NUAK2, CREB1, BAX, SEL1L, CPNE9, HNRNPM, TEK, MFGE8, SLC39A8, VASH1, MPLKIP, TP53I13, VDR, EML4, KLHDC8B, WFS1, HMGN1, VEGFB, PXYLP1, PDIA4, PALM2AKAP2, EGFL7, TIMP1, EEF1A1, DNAJC3, EEIG1, CD93, C14orf119, VMAC, AKAP10, SLC44A4, TFAP4, PSMA6, KREMEN1, SLC19A2, SSBP4, PFKFB2, BATF3, IER2, LGALSL, ZNF366, ACSL1, CERS4, LPCAT4, CEP19, EIF4A3, ZBTB38, IFRD1, ARRDC3, AHRR, DNAJB12, IP6K2, DENND6B, MMACHC, UPP1, ANAPC16, SLC11A2, MED11, FMO4, CDC40, NPC1, CEMIP2, ELK1, SUSD6, ITGA3, ZSWIM6, ZNF782, SDC1, CSRNP1, TBC1D8, KMT5A, CDC37L1, FN3KRP, AJUBA, NONO, USHBP1, DERL3, CX3CR1, NET1, SNRPC, PRR5L, CEBPG, RFC2, HSP90B1, SCARB2, RP2, TP53INP1, PTP4A1, KHNYN, ANKRD46, RRAGA, SLC25A10, WIPI1, SPART, ARPC5L, UBE2D1, PANX1, ELL, DYNC1H1, ADPRS, KLF7, ST14, TNFRSF17, TXNDC12, ELF4, SPRYD7, TUBGCP5, MASP2, SLC16A10, TJP2, TMED1, TIRAP, RAP2C, NIFK, GOSR2, FMO5, THBS1, G3BP1, NFATC1, SDCBP2, DOT1L, PRKX, DDX5, PPP2R2A, CCNL1, FOSL2, SOAT1, ERP44, RALGDS, MAP3K8, SHISA5, MARS1, CRELD1, PLCG1, CALHM6, TNS1, TES, GPD2, FAM111B, TTC39A, CDK2AP2, RHBDF1, SAFB, BNIP5, TTPAL, SARAF, DUSP28, GUCY1A1, CTSC, THNSL1, CHML, POMK, BCAP31, ZSWIM1, OSER1, SPRY2, CNNM2, PPARA, MOB3A, IKBKE, TLNRD1, SEC24A, ARF3, ENO1, NDRG2, DUSP6, LAPTM4A, NOTCH4, TRIP6, PNMA1, PATZ1, STK10, TP53BP2, AGPS, IQCC, FRS3, POLB, DDX21, ZFYVE19, ZFAND3, ISOC2, DSE, USP20, RBPMS, UBR7, IKBKB, P4HA1, THBD, EIF6, SH2D3C, WDR83, DDX42, TAPBPL, CCM2L, RNF20, IFT25, ZDHHC5, ZNF84, ABCA6, ELP5, SURF4, GRAMD1B, PLAGL2, MCTP2, VMP1, MAP3K2, ABHD3, ARFGAP2, LRRC59, MGRN1, PLEKHG2, MAST3, RAB9A, IL11RA, GUCD1, TRIM16, NT5C2, FEN1, ITGB1BP2, FOXJ3, CBX6, ZPR1, SLC30A1, FBXO40, SP110, TARDBP, SLC27A3, MTHFD1, PRKAB2, ETF1, PELI1, TIPE1, INKA1, ARL8A, TLR2, TFPI2, NOP2, FGD5, DNAJC13, BRD2, SLC24A3, DOP1A, LTBP4, SPPL2A, CARD19, CDC37, NFE2L2, MCF2L, EIF4E, BMPR2, PRMT6, FHL1, CREB3, F2R, ADRA2B, RALY, NOS2, RNF6, PSMD14, TNFAIP2, WRAP53, CCNT1, TXNRD1, PLPP3, UBALD2, RGS2, CD68, DERL1, TUBB6, SMG7, SLAMF7, VAMP2, CAPNS1, PMS2, DUSP8, HS6ST1, EXOSC6, POLI, LRATD1, CNIH4, ACSL4, SFPQ, BRD3, PRSS22, KBTBD6, ACVR1B, IL1RAP, SCD, MKS1, IL33R, PIK3IP1, COA4, TUBA1B, WSB2, SLC37A2, STEAP3, PDCD6, PRDM11, PPIF, PAM, STT3B, HSPA5, AGER, RECQL5, NSDHL, RFK, USF1, ZFHX2, IKZF4, MFSD8, LLGL2, SCARB1, PAK4, TLCD2, RGL1, TAPT1, ATG5, ZC3H12C, SLC2A6, RWDD2A, KRABD3, KLF5, SLC6A12, ANKS1A, SERPING1, DIPK1B, SRPRA, PXK, CYSTM1, CLDN4, CFP, SPRY1, WTAP, MPZL3, PIAS3, RHOV, SLC25A30, UQCC5, TSPYL5, TPMT, YWHAE, TUFT1, PPP1R18, CFLAR, NFYB, TM9SF3, PABPC1, KLHL22, CYTH3, ATP23, ULK3, COL8A2, TCP11L1, ZNF354A, PLVAP, PDLIM5, ZNF326, ASB16, FUT1, TMEM63A, RAB5B, ATP2A2, BZW2, AOC2, LGMN, KCNJ14, ATF5, ZFYVE21, NR3C1, LAYN, NFYA, SELENOS, TCIRG1, DESI2, ZFPL1, HEATR3, HYOU1, NDRG1, PDHX, SLC2A8, CCNK, RAB40C, SLC45A3, ZFAND5, PATL1, POU2F2, TNIP1, RHOC, DDIT4, COQ8A, DPP4, FAM161B, ZNF638, TMEM80, MYD88, EREG, MTA2, SMAD6, HEYL, WDR6, SLC25A20, RUSC2, TYRO3, CBFA2T2, SLC25A17, CASP3, SIAH1, LAMP2, CSTF3, SRR, PMM1, JAK1, DHX16, PTPRK, SUCLG2, GTF2I, CDR2L, ETS2, MYCBP, LRRK1, DOK4, MICALL2, NUDT19, ZDHHC8, ZNF770, MOSPD2, GOLM1, IPO5, PTMA, AGFG1, TCF20, P2RY6, SPCS2, REC8, ARHGEF6, LPGAT1, FILIP1L, RHOBTB1, PDGFD, RBM14, SMTN, SSH2, SPATA2, TDRD7, RND3, PHETA2, SLC30A7, CEP170B, PLAUR, TRIM38, RDH10, FAM3C, MAP7D2, LCN2, S100A10, MTM1, SPIDR, AP5S1, F11R, C1orf174, EIF4G1, TMEM102, FLVCR1, SOD2, XPA, PCNX1, CCDC120, MLYCD, CRYBG1, DPH3, OAS2, KLF2, ASPHD2, GPR34, RAC1, OCIAD1, ZNF593, DYSF, OAS1, SEPTIN5, TGM1, LASP1, DNTTIP2, MCL1, MAP3K12, C11orf58, PARP2, B3GNT5, VMO1, CCNC, PRDM2, SNX21, RALGAPA2, CTSH, ARHGAP22, SPIRE2, ESRP2, TFDP1, PRPSAP1, UBAP1, PFN1, PPP4C, USP2, DNAJC7, AGFG2, KDM6B, TRIM47, MMP8, NHERF2, ASPA, MYBPH, RYBP, MMP25, TMBIM6, BTG3, TGIF1, P2RY12, ZCCHC24, PALS1, ILF2, NDUFB6, AFAP1, SLC25A25, CHMP4B

Column: 12974_2023_3002_MOESM8_ESM.xlsx-DE_uniqueToBlood_blood_kidney-gene_name
Genes (2191): CYB5R1, RELT, ASPH, SLC25A6, TLR8, PINK1, TECPR2, SENP2, UBR2, ARHGEF12, RNF11, THAP8, CDO1, EIF2AK1, H6PD, BORA, PRPF40B, IRF5, RACGAP1, GLS, ETV5, RPL10, DDB1, CST6, PKD2, PLD4, SLC25A40, PGGHG, BMAL1, DNAJC5, CXorf38, EIF3D, PPM1L, TANGO2, HIC1, PCID2, CXCR4, FUCA1, KIFC2, LYST, COP1, CYB561D1, WDR45B, ATP6V1B2, KLC4, URGCP, DTL, GCDH, ATE1, SLC7A7, PSMD4, SSR1, MRS2, DCLRE1C, NADSYN1, PLA2G4A, MLLT1, RAB4B, CNR2, TSPAN12, TMEM164, TLCD1, DCAF12, CHPF2, ST3GAL6, TBCEL, SERINC3, ADAM15, TCP11L2, UBXN2B, KCTD13, ERBIN, TP73, NDUFV2, CCDC69, ZBTB34, DCP1B, SMAD2, HNRNPUL1, CA13, RENBP, CCDC28A, CIITA, TP53INP2, OST4, CLCF1, TPX2, ACAA2, RICTOR, CDK1, AKAP9, ABCB6, ZBED1, RNF214, PPM1D, ACER3, TTK, SEC62, FBXO45, SMCHD1, FGD3, KIF20B, PLEKHO1, OSBPL11, HAVCR2, ICOS, TLN1, SLF1, ALKBH7, DHX34, SRP19, ARPC2, DNAJB2, AMZ2, COX7A2, COX8A, STRADA, PKIB, MTCH1, CTSD, TAL1, RPS6KA3, LRRC32, CENPL, TSEN34, MTDH, BNIP2, FKBP15, KLHL15, AKAP12, GPR68, SEMA4A, TRMO, HIBADH, AKT1, IGFBP4, STIMATE, RNF157, ZNF789, APBA1, FOXN3, TNFRSF19, ADAP1, CC2D1B, PARP3, CAMK2G, PPP1CB, C14orf93, MAP3K11, SMC3, ESD, CFAP58, HYCC1, RAB7A, PRC1, MED20, WDR76, FZR1, SPPL2B, VCAN, PTPN6, MRPL41, JCAD, SDE2, BCL2L13, RABEP1, BUD23, CALD1, STX1A, PPP1R3E, SIT1, EPHA1, FLOT1, FASLG, CDADC1, STIL, MED13, RAB14, FGL2, TPM1, DIAPH3, NCOR1, ACOT7, ZNF22, TMC8, NAAA, BMX, SOCS2, PPIB, AP2A2, MITF, CCPG1, MEPCE, TMEM74, LAMP1, C2CD3, NTAN1, RNPEP, DRAM2, CEP295, ROCK1, HNRNPA1, SAMD8, MAN1A2, PSMD11, CTSF, FAM185A, ORC2, RNF215, PWWP3A, GEMIN7, MAPKAPK3, EVL, CENPN, ZNF641, RPS26, CEP192, LYPLA1, NCOR2, KANSL1, RC3H2, FKBP5, TOR1B, RNH1, DGKA, DSN1, CENPE, PSMF1, PFKFB4, GNL3, SS18L2, PUS7, NIN, NCOA3, UBE2R2, SFXN1, GNAI3, PODN, FBXO8, PTPRO, ASXL1, DHRS3, ARPC3, IQUB, ARGLU1, DTX4, KLHL13, TMCO4, CABIN1, BUB1, RNF13, NKD2, ETV1, VOPP1, TOP3A, NCAPG, CHD2, RNF130, FBXO4, CDCA8, OGDH, RPS6KB1, ELK3, SYTL3, MCF2L2, TEX261, EXOSC10, B3GAT3, THAP12, CENATAC, UCHL5, ABCC5, RPS21, CDC5L, AGL, LRMDA, THOP1, INMT, TTC38, LAMC1, KIF14, SCAMP2, NXT2, DNAI7, LEF1, NDE1, SRBD1, DMXL2, BSCL2, FKBP2, CEP135, CNTLN, MFSD1, TESK2, MRTFB, PPIL4, POU2AF1, TLE3, DCAF15, CDK14, OAZ1, HIP1, TSKU, PEF1, ARHGEF18, NVL, XRCC1, RAB11FIP5, MTFMT, ZNF703, DARS2, CERT1, IGSF9B, KIF26B, COL4A2, SYTL1, MBNL3, DGKD, GPSM2, NF1, ELL3, MSI2, KLF16, ANKRD42, HLCS, BTBD1, DNAJC8, BMF, REEP1, VPS50, KIF1B, CD27, ASH2L, CCDC12, RPL12, FANCB, RPL11, MTA3, RRP15, SMUG1, TTC7B, HELLS, TBC1D2B, CYSLTR2, HMMR, RHOT1, NCAPG2, IFT80, NDUFAF6, PCCB, RPL35, SGCA, MGAT4B, RABEPK, FANCD2, ALDH4A1, COPG2, TRERF1, EDC3, P2RY2, ATXN7L3B, MPHOSPH9, CRACDL, RBM38, COQ10A, ACACA, GIGYF1, ZNF467, SHOC2, TICRR, APC, DLGAP5, DNAH12, C5orf34, TGFBR3, SMG9, SKIC2, MAP1LC3B, HERPUD2, CENPF, RAB5C, SRPK1, KBTBD8, PPME1, POLG2, MCUR1, NACC2, CHAC2, LMBR1, UVRAG, ATRN, MTMR8, BABAM1, KIF11, GGCX, RGS1, RAB3GAP1, SMCR8, PSTPIP1, SOX6, BNIP3L, TEX10, GLCE, TPM3, PARN, RRM1, OS9, RANGAP1, ATP13A2, DPF3, LRRC25, PPP2R5D, KEL, NUMA1, CAPN10, OBSCN, KRIT1, UBE2J2, CBX4, EIF2AK3, ADISSP, PICALM, ECM1, RETSAT, GAPT, FOXP1, NUP155, AFF3, ITPR3, PPM1B, RUNDC3A, DOCK4, C6orf120, LY6E, RPL38, CASP9, SPG11, OXCT1, GFI1, ARID3A, SLC37A3, TAX1BP3, SEC14L2, ZBTB25, TMED4, PIM2, BCL2L11, CD63, KCP, RNF19A, ZDHHC9, MARCHF2, DOCK7, MACROH2A1, ZDHHC23, HSPG2, DHRS11, MRM1, MALSU1, FBXO17, NUDT21, METAP2, KPNA3, NUS1, KLRK1, CLIC4, CCDC150, MNT, CFAP20DC, STARD8, SELENOK, GPN3, APOO, MAF, IDH2, ARFGEF2, REXO2, TNFSF4, MGLL, LONP2, SLC30A6, MCCC1, SELL, SUPT3H, TUBB2A, CHST3, GMPPB, SELENON, AMER2, RGS14, VLDLR, MACO1, SLC4A1, RPS2, DAGLA, ZNF292, NDFIP2, KATNBL1, CFAP53, ZC3H14, TSPO2, RARG, PTAFR, AKT2, MOB2, TIAM2, BRPF1, ST7L, QTMAN, RAB4A, ARL4A, SLC22A23, ZNF800, FOXM1, RPAP1, ZC3H6, CALM2, INTS8, ATP10A, LPIN1, DCP2, PDK3, DMTN, OSBPL7, SUGCT, MAN2A2, SGO2, EAF2, WDR91, RIPOR1, ATRAID, BORCS7, SYNE3, TMEM238, ZER1, TTYH2, DLC1, RASSF2, BARD1, ENTPD7, ANTXR2, CDR2, UGGT2, MRPS11, EXD1, SLC29A3, XRCC3, CSK, BIN1, RPL36, GK5, ELMO1, HMCES, ARID4B, DDHD2, BCL2L1, EIF3A, DDX31, BEND7, OGFRL1, LY75, MAP3K3, E2F1, C9orf72, MPHOSPH10, RMND5A, PRR11, ZMYM5, FAF1, SMC2, COPB2, SETDB2, WDHD1, DNMT3B, CFAP91, RPL28, PRKCD, AMDHD2, ZMYM4, NIPA2, ARHGAP1, PGAP3, ATG7, CNOT9, FAM167A, SPIN1, NSMF, EXOG, RNF149, PET100, TRAF1, LSM12, NR4A2, MASP1, DNAJC30, ARHGAP23, BUB1B, SDHB, RPUSD1, CENPC, NNT, MTERF1, STAG2, CPT2, CD4, EIF1B, NDC80, TEX14, LMNA, PDPK1, TRIM59, VPS39, SLC30A4, GMEB1, STXBP2, C9orf40, PHACTR1, KLF13, TECTA, KAT2A, PLBD2, ITGB7, UBE2G1, FHL3, UBE2C, PODXL2, RPS17, NCOA4, PSD3, ARAP1, KCNQ1, GSDMB, PIP4K2B, CLASP2, RAD18, GUF1, CAB39L, FAM78A, GALK1, RND2, LZTR1, YJU2, FCMR, ZBED5, GAB2, TMEM233, RPL6, CTPS1, TDRD3, ELAC1, MTMR10, TMEM63B, CUL4A, TRPM7, CDH13, ZNF532, LARP1, NSD2, TENM4, MYL12B, DHRS9, CDCA2, MCOLN2, SEC31B, RB1, CAPN3, HMG20B, ACTR2, NAGA, DDX50, THRA, NDUFS2, CTDSP2, BPGM, ZDHHC3, RAB18, DEAF1, FLOT2, TMEM59, CDKN3, RNF14, ATP5IF1, HDAC11, PABPN1, TENT4A, TUBA4A, SLC35C1, ASPM, CD82, TIAM1, LMF2, ALOX5AP, DOCK11, SYT3, CAPN7, RPS6KA1, CHST11, IARS1, PIP4K2C, UBE2O, FAM117A, KLHL12, PLEKHM3, TIMP3, POLR2K, YIPF3, RNF111, INPP5A, DUSP11, RPLP0, SNX18, XPO4, MYO9A, IL16, CHP1, NEK11, DNASE1L1, TMEM263, SASS6, AZIN1, GSDMD, FBXW4, CRYBG3, RNF114, CSPP1, DGKE, FAM219A, CHUK, SLC25A39, MATCAP2, PKNOX1, MBTPS1, DLGAP4, SUGT1, YPEL3, NISCH, EFHC1, U2AF1, RBM12B, CRAT, TAX1BP1, AKAP7, TMEM86A, ORC1, EXOC6, FGD4, HEXA, HAUS4, DOCK8, EVI5, CDYL, DEPTOR, PYCR1, GSTK1, TXNDC11, KCTD12, DENND1C, RPLP2, FTL, CERS5, ZEB1, CAT, ANP32E, PALM, KIAA0513, EIF3F, CPT1A, LCOR, SSH1, SETBP1, ZC3H7B, CEP128, IFNLR1, RFLNB, MCMBP, CUL2, GAS2L3, PELI3, ADD3, KATNIP, RABAC1, ITGA4, USP22, CD1D, PTTG1IP, RASGEF1A, HOMEZ, TLR6, RGP1, COBLL1, IL10, CENPU, COG2, PPM1F, DMTF1, MAP2K7, CCDC71, LRRK2, NT5C3B, CPNE1, TNFRSF11A, ANKRD52, BAG1, MTFR1, NRIP1, MAD2L1BP, C11orf65, HCN3, RANBP9, TLN2, DYNLT3, FRMD4A, RPS24, MRTFA, NUBPL, ZBTB18, ISCU, VPS13B, KIF23, ARHGAP4, ARK2N, DLG4, MCM3AP, IFI6, DLG3, NCAPD2, SAMSN1, CLPTM1, ACBD3, RANBP10, UROD, HIF1A, AP2M1, DEPDC1, ANXA5, MFAP1, CABYR, ATF7IP, HEG1, ZNF655, DEF6, METTL1, PPP1R16B, SEPTIN9, NUSAP1, NFIX, RPS10, SH3GLB2, TXNDC15, OBI1, SPI1, CYRIA, SLC3A2, APBB2, RPS12, ANKRD13A, FBXO48, CCDC57, ARHGEF11, ZFPM1, SEMA4G, TMPPE, PLSCR3, SPOPL, FIS1, MIGA2, GMFG, SEPTIN7, PHLPP2, ARHGAP30, SOWAHD, EIF3G, INPP5F, PHC3, IQGAP1, ELMO3, DYNLL1, HLTF, SLC25A38, DNM3, MIS18BP1, TKFC, AKAP11, SGK3, RTL6, BAG4, RPS14, ILK, STOM, CIT, FAM135A, SLC22A4, USP8, ARL13B, SEC13, CGRRF1, P4HB, MAP7, STK11IP, ZBTB1, TAF4, RPL37, SNX3, TNPO1, CEP85, BCL2L2, GGA1, CCDC47, ING1, CEP152, CMKLR1, ZMAT5, TPCN2, PKM, LARP1B, RAD23A, TMEM87A, FKBP8, SCLT1, SNRPD2, KHDRBS1, F13A1, ASB9, CCNB2, KATNA1, ENDOD1, C21orf91, GRIPAP1, HK3, RETREG2, PPIG, RFFL, SUGP2, CKAP2L, UBAP2, RUNX3, MAP3K20, NUGGC, VPS11, USP31, PMVK, CDK13, GAS2L1, NAV3, ACADS, CLHC1, NBAS, FHDC1, ATXN3L, MANBA, PTOV1, PNPO, AHR, DCTN2, GRN, USP53, CEP63, ABR, ZMIZ2, FIG4, NFX1, CDS2, AGRN, SMS, AKAP5, DYNLRB2, FN1, C6orf89, PSMC6, GET3, PLA2G15, LNPK, C5AR1, ZNHIT1, NEK6, MEF2A, PIK3CG, SHF, RAPGEF6, G2E3, HCFC1, PTPN4, UXS1, ZMYND8, ABHD12, MFSD6, ACADL, BRCC3, ATOSA, FKBP11, YTHDC2, DEF8, NPTN, AGTPBP1, S1PR4, PTPRJ, ARHGAP35, VDAC3, PSAP, GARRE1, BORCS8, LAPTM4B, HIPK1, USP5, TMEM156, ICAM2, PPP1CA, IDI1, ZNF333, MOCS1, ST8SIA4, ATL2, TERF2IP, ATP7B, SGO1, JMJD1C, DYNLT1, STOML1, ITCH, IDS, ZNF629, RAB32, FHIP2B, YWHAB, METTL13, ANXA1, PRIM1, GABARAPL1, STMP1, RPL26, CAPG, HEXIM2, SLC46A2, CHMP1A, FAM114A2, PNPLA2, MBOAT7, CAMTA2, PLEKHG3, ANPEP, RNF39, ASH1L, ZDHHC16, SNX15, BHLHE41, DAPK1, CNPY3, ACP2, S100A6, RPRD1A, MRPS6, YPEL1, ASXL2, CD164, TXNIP, NCOA1, FNBP1, LMLN, FZD4, ARSD, NUP35, SCFD2, GZMB, TTLL5, CAMSAP2, MAP3K1, ALMS1, SLAMF6, AMBN, CREBL2, CDC50A, TUBD1, CREB3L2, AMPD3, ZCWPW1, PTPA, PEX5, TOE1, TBC1D15, NKAP, LPAR6, VPS9D1, RMDN1, TENT2, RNF123, AKR1B1, SH3BP1, NFIC, BID, ENOSF1, HOMER1, BCKDHA, FANCM, PRPF31, DHRS4, ARHGEF39, DCTPP1, SEMA4F, RPS6KA6, NCF4, ADAMTSL4, RSF1, ANO8, ATXN7, TRAPPC6B, CEP83, CFI, ATP6AP1, ZFAND4, SNX25, TFDP2, COX7A1, DZIP3, ACBD6, MLXIP, DBNL, ATRIP, PDCD4, CREBRF, PLBD1, IQCE, ZNF3, TTLL3, RAB3A, RAD51C, PPM1H, HCLS1, PARVG, SLC25A21, BICD2, CEP97, WDR26, RALBP1, PMF1, CHAF1A, SEPTIN1, CCNI, TAB1, TRAPPC6A, SETD1B, POLR3F, DYNC1I2, PHAF1, RBM6, GIMAP4, H3-3A, CIB1, ZNF281, BRWD1, NKG7, RUFY1, KDM5B, CDC42SE1, INO80D, PHF12, HSBP1, ST13, LCP2, HIRA, LAMA3, MYBL2, RMND5B, SMAD4, ABHD17B, ZFHX3, ZNF768, NAPRT, TCF4, CTSZ, CDC42, H2BC5, APBB1IP, NDST2, MVP, DKC1, CEP20, JAZF1, HHLA2, RBM48, IRF4, NPM3, CROCC, TMX1, ETFA, ATOX1, EPB41L2, RPLP1, ZNF384, PQBP1, LENG8, KLHL36, MAML3, GHDC, ENY2, TRIM35, WNT5B, SAPCD2, UNC50, RAB20, PRPF40A, DGKZ, POLG, NEURL1B, POLH, DTX3, TMEM170B, NAV1, NR2C1, PRF1, ZNF414, ITGB1, SLC12A6, PGAM1, CNKSR3, KIF13A, SH2D2A, CCDC14, ARHGEF40, PPP1R21, PSEN2, AP1AR, DHX8, FBXL3, GAS7, COQ8B, AP2B1, FAAP20, REEP5, LGI4, MPDZ, GYS1, TMEM200B, TTBK2, DHTKD1, KCTD9, SNX17, FGR, CLDND1, DYNC1LI2, ADAMTS6, RASA3, MCM8, DAGLB, MALT1, FKRP, AFMID, TSR2, CCR1, USP21, SLC4A4, CCDC93, SACS, MYL9, KIAA0586, ASPSCR1, GRAMD1A, PPM1A, NLRX1, TUBB2B, CYB5A, C11orf68, CSNK1G1, WBP4, STXBP3, ERC1, CLIC5, ZRANB1, ITGB2, PGK1, DVL3, BMPR1A, XRN1, IARS2, YEATS2, USP37, SEMA4C, FBXO25, LIMCH1, RPL35A, CORO1A, STARD3, DOCK1, ZDHHC21, PSMB10, ITGA5, IFRD2, CDC27, PGM2L1, FRMD4B, RIC8B, ZMAT2, CFAP36, KIF18A, GNPTAB, ECPAS, TNS3, SASH3, CDK5RAP3, CSF3R, PPFIA4, GSPT1, DHCR24, MKRN1, SERF2, OSTF1, NAALADL1, STAG1, KRAS, RELCH, PMS1, RAB1A, AQP1, BLMH, DNM2, AMN1, SLC46A1, COPG1, TMEM97, BLM, TEX2, NEDD4L, DHX9, TOP2A, SUCO, PDPR, WDR70, TRAF4, YWHAH, MYO18A, TGFBR1, WIF1, ATAD2, LMO2, FAM234B, CCRL2, BBX, COLGALT1, PKN2, PCDHGA6, CRY2, BFAR, C12orf75, SOCS7, TAF3, TMEM11, LIN54, NCLN, GAPDH, QSER1, HACD2, PCGF3, CNNM3, GABARAPL2, CWF19L2, ANXA11, RPL7A, CD22, RORA, LSM3, RRP8, GIT2, CSNK2A2, REEP3, CHID1, PARD3, ZNF7, TTC3, GNAI2, SCAI, MAN1C1, TRPV5, MCM2, AK3, ARHGEF1, SHD, NUMB, SLC16A14, PCMTD1, PABIR2, PAN3, UROS, ASAP3, EZH2, C4orf33, THUMPD2, FDFT1, RBM12, PCSK6, USPL1, FECH, HMGCS1, PRAM1, CKAP2, CACNA1I, BUD31, RBM47, LPCAT2, PSMB2, TLCD4, ZBTB20, TMEM43, SLC25A24, FANCL, NRP2, TENT5A, NOP56, TMEM68, PDK1, MARCKS, SULT1C4, GLRX5, RAB37, MELK, VAT1, REXO5, NUDT3, MBP, SIRT1, ZNF713, PPT1, KIFC1, OSBPL2, PSME1, TTC13, CAP1, KLHL9, EMSY, SUZ12, ASAH1, ARHGDIA, PHIP, ZNF236, ATAD5, RPS19, GUSB, ZDHHC2, MTSS1, TIPIN, FSD1L, NDUFS3, TMEM109, VAPA, HHEX, RNASEK, IL10RA, RASAL3, HMBS, TMCC2, VPS26B, PPP1R10, REPS1, DPYSL2, JAG1, METTL5, ARL5A, RPAP2, TSPAN13, PDS5B, RBL2, SENP7, SLC9A1, SLC38A10, CAPN5, SLC29A1, CLCN7, KCNQ5, MBOAT2, UBQLN2, RSRC1, RPL23A, PLA2R1, CRADD, CKS1B, UBL7, ZBTB39, SNX29, SLC25A3, PKHD1L1, ORC4, HDGFL2, FAM204A, SLA2, F5, FUNDC2, SREK1IP1, UBAC1, PTPRG, TEX9, EXPH5, MYO1A, ASB7, FEM1C, EPB41, CENPI, CYBB, RSPH9, TMCC3, CHMP3, IL12RB2, GNLY, H2AJ, DNAJC16, KBTBD11, CAPN2, NLRP3, AHI1, PKLR, HNRNPLL, F8, MBD4, MPND, PGAP1, TAGLN, PCED1B, SLC8A1, BDP1, WAPL, FAM149B1, PIAS1, CD38, CDKL2, BRD10, PLEKHB2, TNRC18, MRPS5, CDK19, C2CD2L, WWP1, STRADB, TBC1D10C, DUS2, CCDC122, BIRC6, TRAM2, TBXAS1, CENPK, ZNF280C, UCP2, ARSA, MINDY3, HOMER3, MAP3K6, PLK4, CUEDC2, STN1, OTUD5, TNFAIP8, SGSH, ZNF251, XPNPEP1, RASGRP3, SLC11A1, USP14, CCDC171, KHK, DOCK10, HSPA4L, CFL1, LYZ, THOC2, EHD4, YPEL5, LIG4, ITGAV, DAAM1, SERPINB8, PLEKHG1, GPX3, FNBP1L, SESN3, ZNF511, SLC36A1, GRB2, ANKH, LMAN2L, INTS2, HBM, SEC11A, CHST15, LIN9, KDM1A, CCND2, TMEM50B, RRAGB, AFG1L, AAK1, YOD1, FAM53B, CCR2, ARID4A, TMSB4X, AIF1, FAM20C, GPRC5C, IQGAP2, LEPROT, KPNA1, ARL2BP, MYOF, PLXNC1, BLVRB, PRXL2A, NHSL3, NUP205, TMF1, NDUFB10, BLVRA, PTPN3, SLC35F2, PTPRE, NARF, CCDC88A, PTPN7, PKN1, TTYH3, NECAP2, UFC1, NDUFB8, HMGN3, PITPNM1, PDIA5, DISP1, DDI2, FLT3, PPM1K, MEF2C, SLC46A3, CBX3, POLA1, DDRGK1, PRPS2, GAB3, LRBA, POLM, VRK1, ABCD1, PDLIM1, PPA2, GYPC, ANLN, LYPLA2, PIBF1, SEC61A2, LSP1, PLD2, ECI2, CDKN2C, NME4, PGGT1B, KIF16B, DTNA, ZMAT3, CEP162, PPP2R5C, AKR7A2, POLQ, CTSS, CENPP, NUP62CL, RASSF3, IGFBP7, SMARCC1, RPS28, JADE2, SLC16A3, CHTF18, P4HA3, GSTA4, SANBR, DDX39B, EZR, SDHC, MSANTD4, CA8, E2F4, CMAS, TRAP1, RIC8A, LTBP1, ATP5F1D, SIAH2, ADAM19, RPS11, SLC44A1, ENAH, STOML2, TNRC6B, DNAH2, RC3H1, IFT38, BSDC1, CDON, VRK3, ORMDL3, ZCCHC2, BBS9, TBC1D31, OSGEPL1, GFPT1, NFE2L3, GPR161, TASOR2, PLEKHF2, WDTC1, MYO1E, MMRN2, RPL8, TOX, TMEM42, PGD, PLEKHM1, PEX26, IDH1, SH3BGRL3, CHEK2, ABCG2, PACS2, CCNB3, KIF4A, QPCT, MAST2, CADM1, KMT2A, RGS19, LARP4, MOXD1, ARHGAP12, FMNL1, ADAM10, ALDH1L2, MED12L, S100PBP, LAMTOR1, MIER1, ENTPD1, CCDC66, OAZ2, ST6GAL1, SC5D, ATP6AP2, TRMT10C, LEMD3, PARVB, FPGS, XPNPEP3, MMUT, YIPF1, PCNX4, AKAP17A, KAT2B, CFAP70, SRC, WDR81, PCBP2, TMCO1, ZNF74, DOP1B, SMC4, POLR2F, NRROS, FBXO46, FBXO11, PPEF2, SLC49A3, XRRA1, PITPNA, DOK3, BTRC, VASP, FNIP1, INPP4A, PLCL2, RNF10, MIPOL1, JOSD2, AMIGO2, GALNT1, PRKCA, GPR155, OSBPL1A, SCPEP1, TYROBP, IRS2, KLHDC2, RBKS, BZW1, HVCN1, MRPS27, USP13, RBL1, CTSV, DHRS7, GNB4, TFRC, MTHFSD, MAP4K5, GTF3C1, HEXIM1, KDSR, ANKRD17, CARD9, CKB, SORT1, ACP5, CCDC126, CALCOCO2, RASAL2, BIN2, SLAIN1, DOCK9, PTBP2, FBXO7, TBC1D4, ZSWIM5, CCS, MINDY4, USP3, CCSER2, SHMT2, KNTC1, CDYL2, ASPN, RHOQ, SSBP2, INO80C, RBSN, MED8, SMARCA4, DSC2, NPR3, PRDX2, DYRK3, PGAM2, SLC25A35, CNOT6L, SPAG1, GPAT4, NCKAP1, ST8SIA1, BCAS3, HPS3, CENPH, MTCP1, APH1A, SLC9A9, HIKESHI, PITPNM3, RAB8A, PSTPIP2, RCC1, KMT2C, CPEB4, PRMT5, BRAF, CD86, STK38, COX6A1, PTCD3, RTKN2, STAM2, FAM32A, WRN, ARRB1, TIMMDC1, NUDT1, CMBL, MACIR, UNC13D, MB21D2, NADK, FCHO2, NAA15, TGFBI, TMEM225B, TECPR1, SNX22, RRM2B, ALG5, DENND4B, NPC2, RASGRP2, KIF15, DSTYK, SOS1, XPO7, ADIPOR1, SNAP29, TNNI1, GSTO1, SAE1, CA2, DNPH1, TMCC1, UQCR10, CCM2, CTNNB1, WDFY3, CALM3, RIC1, FBXW11, AIFM1, UNC119, FGFR1OP2, ANP32B, ZBTB44, ELOB, SMOX, SMCO4, CCDC18, GLCCI1, ANKRD11, G0S2, HBQ1, AQP3, CST3, BRCA1, CYFIP1, EIF1AX, DDAH1, BBS4, BABAM2, PTX4, UTP11, BIRC5, C6orf62, PLEKHO2, DCXR, HNMT, AGGF1, DPF2, TPP1, ILKAP, PSMC3, USP7, UBXN6, SLC35D2, RPS5, SLC39A2, WBP2, ECT2, B3GALNT2, DPM1, STAT5B, CNIH3, PAQR5, SLTM, METTL17, ABRACL, HDAC5, MED16, DISC1, HAUS6, JUP, ZNF609, CCDC81, PPHLN1, TMEM144, GABARAP, ZFYVE16, ATP5F1A, KLHL17, GSTCD, ATOSB, MIIP, MSL3, SHCBP1, CCDC158, ANGPT2, ARLN, FBXO30, ANKDD1B, PIM3, TRAPPC2L, MINK1, CD37, NLRC3, RPS20, TIPE2, ZC3H12D, CLN6, CHD7, PKN3, SQLE, ITGAM, R3HDM1, ADAMTS12, FCHO1, ALDOC, FBXW7, RAB11FIP2, MIOX, SNRPG, RPS7, KLHL18, ZBTB14, EIF3H, SLC43A3, HP1BP3, NAGK, CORO7, NOL10, ZGRF1, MAPRE2, NDUFAF3, SPINT2, XK, SRPRB, RAD50, XCR1, ITGAD, TBC1D1, MAP4K1, ITPR1, NQO2, TBC1D10B, RMI2, ATG4D, BANP, MDH2, R3HDM4, TRPM2, GMIP, ZFAND6, CD52, SLC25A4, LAT, CEP78, MSN, ZNF276, XRCC5, GPI, LBR, ALAD, TJP1, NSMCE4A, ARL10, CSNK1E, ANXA4, PHETA1, ADGRL3, RAB3IL1, CMYA5, MKNK1, SAXO6, ARL6IP5, FOXO3, PLCB2, MICAL1, GLUD1, TRAK2, SEMA4B, PYGL, BBS12, SLC39A11, NIT2, BTAF1, POU2F1, CCNDBP1, COQ4, AMN, TMEM47, ISCA1, ID2, FOXI1, CERS2, HELQ, MYO1F, MEST, MYBL1, CD84, AASDHPPT, LAT2, RNF115, TRMT10A, ARMCX5, RPRD1B, RBX1, GRWD1, TANC1, REV1, ROMO1, PPP6R3, AIDA, MLX, LEO1, ZNF654, PKD1, GNAQ, SLC12A9, STAU1, ARL6IP4, EXOC1, MED25, PLEKHN1, ECHS1, KCTD17, NFATC2, PRKCQ, TTLL10, E2F2, USF2, GPCPD1, ZC3H8, DENND5B, ECE1, FES, CDC42BPA, YAF2, VAMP5, SMARCAL1, GPR107, ZC3H18, LRRC61, RPSA, TUBB4B, SLC9A8, FCGRT, MAPKAP1, BPNT1, KIF18B, NEMP1, NCF2, FOXK2, RIPOR2, SUN2, NR4A1, EVI5L, TOM1L2, SLIRP, HEBP1, PAN2, TLK1, RAD23B, FAM110B, LRPAP1, SLC7A5, ACSS2, TOP3B, SRSF7, USP25, PADI2, HMGN4, PCMT1, PSMD13, CHEK1, VEGFA, C22orf39, ITGAL, MYADM, CASP1, RBPJ, TESPA1, HYI, CFAP44, GAA, MAD2L2, ARAP2, MESD, DLAT, RASGRP4, PM20D2, NEMF, SCG5, IRS1, TTLL7, FAM228B, HBS1L, ERMARD, SPECC1L, NT5DC1, FHIP1B, SLC38A5, PDE8A, FAM217B, MATR3, NOTCH2, DMAC2L, WNK1, HDAC1, PTPN11, A4GALT, EPHX2, NXPE3, SNX13, NHEJ1, MINPP1, PPP2R3C, HECTD4, JAK3, ARHGAP9, HDLBP
